Paper: PMC12467203
Gene lists read by software from the paper's tables and supplementary files (Rummagene). Names were converted to human gene symbols, whatever the organism studied; row order is not kept.

Column: biology-14-01216.nxml-Table_4-Gene_Symbol
Genes (10): ASB2, ATP2A2, CHKB, DMPK, DNAH12, MYL1, NAA38, TPM1, WIPI1, ZNF704

Column: biology-14-01216.nxml-Table_5-Gene_Symbol
Genes (10): CLDND2, CSNK1D, GSS, HSPB2, PGAM2, PROX1, RCE1, RNF150, RUFY3, TPR

Column: biology-14-01216.nxml-Table_6-Gene_Symbol
Genes (10): ANGPTL4, CLDN6, IGF2BP3, MAF, MTMR7, MYH2, MYH3, OSCP1, TPM1, UCKL1
